Paper: PMC6109356
Source: Rummagene, which extracts columns of genes from supplementary tables. Genes are given as human symbols even where the study used another organism, and not in the table's order.

Column: 12885_2018_4757_MOESM6_ESM.xlsx-Sheet1-BT-474
Caption: were obtained per sample (Additional file 4), providing means to obtain expression estimates between 33,**6**  Detected fusion genes of parental and tamoxifen-resistant cell lines. (XLSX 40 kb)
Genes (93): MICOS10, ZNF232, PCCA, TXLNG, BCAS3, SLC60A2, FITM2, PAPOLA, CYP4F8, SMARCC1, LRCH3, PDE8A, THRA, ATXN7L3, MED13, BOP1, RSBN1, MEF2D, POP1, MICOS10-NBL1, TRPS1, GABRB3, VGLL4, VAPB, ABCC11, CTDSPL2, RERG, TRG, ABCC12, FOXJ3, TOB1, ACACA, CACNG4, TRIM3, PITPNC1, MED1, TRPC4AP, RAD9A, BPTF, PDCD4, GLB1, PIP4K2B, SKA2, USP32, ADAP1, ATP1A1, ARFGEF2, ZMYND8, CCDC170, PUM1, CLTC, EXOSC10, TSPAN7, RPS6KB1, HOMER1, GATAD2B, KIAA0232, COG5, ADAMTS19, INSIG1, AHCTF1, LAMP1, BCAS4, TANC2, DEPDC1B, SREK1, MTAP, COPRS, EEIG1, PPP1R12A, MECOM, NVL, LRP1B, TAF4, ESR1, RAB22A, RSBN1L, AHCYL1, RPN1, AFG3L2, STX16, DIDO1, PLCH2, VPS26A, TTC6, SMARCA4, STARD3, TRIM37, ABCA5, KLHL5, ECD, COQ2, PRLR

Column: 12885_2018_4757_MOESM6_ESM.xlsx-Sheet1-Unnamed_1
Caption: were obtained per sample (Additional file 4), providing means to obtain expression estimates between 33,**6**  Detected fusion genes of parental and tamoxifen-resistant cell lines. (XLSX 40 kb)
Genes (83): CARM1, BPTF, OR10J1, SFPQ, CA4, TRIM37, TTI1, SH3BP5, AHNAK, ANKRD62, ABCC11, CBFB, PHTF2, ELOVL7, NAAA, DOK5, VMP1, TYW1, ABRAXAS1, HPX, PLXDC1, CFAP70, USP32, SREK1, SCIMP, FAM149B1, SNF8, BRIP1, ZMYND8, RYR3, TTC6, RAD51C, SYAP1, CMTM7, KHDRBS1, MCF2L, AMD1, MYO9B, IKZF3, HOMER1, MGAT4C, SYNRG, DIAPH3, UQCC1, ACSF2, TM9SF2, ATXN7, RPS6KB1, DMD, CACNG1, ENAH, CIZ1, SPIRE1, CAMTA1, CCDC170, RAE1, BCAS3, MRPL45, MED1, EMCN, ZFP64, RBM20, NUP210L, STXBP4, EIF3J, ARHGAP39, PITPNC1, KPNA6, CEP250, ABCC12, SULF2, SLC26A3, POFUT3, MYO19, RCC2, MATN2, FYTTD1, STAC2, ESR1, RBM33, FAM171A2, SLC27A6, AK7

Column: 12885_2018_4757_MOESM6_ESM.xlsx-Sheet1-Unnamed_10
Caption: were obtained per sample (Additional file 4), providing means to obtain expression estimates between 33,**6**  Detected fusion genes of parental and tamoxifen-resistant cell lines. (XLSX 40 kb)
Genes (91): CLTC, PCCA, PDE8A, ABCC11, RAD9A, EEIG1, NVL, SMARCA4, GATAD2B, DEPDC1B, TAF4, PPP1R12A, GLB1, PRLR, COG5, BCAS3, BCAS4, POP1, USP32, PAPOLA, COQ2, PUM1, HOMER1, BOP1, PDCD4, CYP4F8, TRIM37, ADAP1, ARFGEF2, MEF2D, KLHL5, BPTF, ADAMTS19, TRPS1, RERG, PITPNC1, COPRS, ABCC12, TSPAN7, TRPC4AP, ECD, ABCA5, STARD3, AHCYL1, SMARCC1, LRCH3, TRIM3, RPS6KB1, EXOSC10, CCDC170, RSBN1, AFG3L2, FITM2, SLC60A2, MED1, MICOS10, RSBN1L, VPS26A, ZNF232, TTC6, TXLNG, CACNG4, STX16, INSIG1, LRP1B, GABRB3, DIDO1, VAPB, VGLL4, LAMP1, ATXN7L3, PLCH2, KIAA0232, ATP1A1, RAB22A, MECOM, ACACA, MTAP, TANC2, AHCTF1, PIP4K2B, FOXJ3, ESR1, SREK1, ZMYND8, THRA, CTDSPL2, MED13, TOB1, SKA2, RPN1

Column: 12885_2018_4757_MOESM6_ESM.xlsx-Sheet1-Unnamed_11
Caption: were obtained per sample (Additional file 4), providing means to obtain expression estimates between 33,**6**  Detected fusion genes of parental and tamoxifen-resistant cell lines. (XLSX 40 kb)
Genes (84): CIZ1, DIAPH3, DOK5, BPTF, RYR3, ELOVL7, ENAH, USP32, MYO9B, SULF2, POFUT3, MATN2, CCDC170, KHDRBS1, SH3BP5, FAM149B1, ANKRD62, TM9SF2, CEP250, NUP210L, KPNA6, TYW1, MYO19, TTC6, TRIM37, ACSF2, MCF2L, RBM20, FYTTD1, MED1, AMD1, CAMTA1, CARM1, EIF3J, VMP1, RCC2, RAD51C, RBM33, AHNAK, PITPNC1, ABCC12, SYAP1, ESR1, NAAA, TTI1, UQCC1, FAM171A2, RAE1, EMCN, HOMER1, MGAT4C, STAC2, SNF8, ABRAXAS1, RPS6KB1, CMTM7, SPIRE1, SFPQ, CA4, SREK1, SYNRG, ZMYND8, ABCC11, CFAP70, SLC26A3, SLC27A6, ATXN7, ZFP64, BRIP1, AK7, PLXDC1, STXBP4, DMD, BCAS3, SCIMP, CACNG1, HPX, CHLSN, IKZF3, OR10J1, PHTF2, MRPL45, ARHGAP39, CBFB
